Paper: PMC5715582
Gene lists read by software from the paper's tables and supplementary files (Rummagene). Names were converted to human gene symbols, whatever the organism studied; row order is not kept.

Column: BPH-174-4362.nxml--Enzyme
Caption: affect substrate affinity. The relative enzyme concentrations had been inferred previously (Watterson et al., **2**)  Normalized enzyme levelsHMGCS1HMGCRMVKPMVKMVDIDI1IDI2FDPSGGPS1FDFT1
Genes (10): FDFT1, FDPS, GGPS1, HMGCR, HMGCS1, IDI1, IDI2, MVD, MVK, PMVK
